Gene lists read by software from the paper's tables and supplementary files (Rummagene). Names were converted to human gene symbols, whatever the organism studied; row order is not kept.

Genes (11): ERBB2, FLT3, SMAD4, MYC, CDK12, TP53, MITF, NF1, PTP4A3, RARA, TOP2A
Column: po-7-e2100489.pdf-23-Structural_variants

Genes (5): TP53, BRCA2, KRAS, NF1, ARAF
Column: po-7-e2100489.pdf-25-Unnamed_1

Paper: PMC10309581
